Paper: PMC11070714 (part 1 of 3)
Source: Rummagene, which extracts columns of genes from supplementary tables. Genes are given as human symbols even where the study used another organism, and not in the table's order.

Column: mmc2.xlsx-geneslist_MA-R_vs_UN-Gene_ID
Genes (1755): A2ML1, AARS2, ABCA7, ABCB1, ABCB8, ABCB9, ABCC4, ABCC6, ABCE1, ABHD11, ABHD6, ABHD8, ABI3, ABL2, ABRACL, ACBD5, ACO1, ACOT2, ACOX1, ACOX3, ACP6, ACSF3, ACSL4, ACSS3, ACVR1B, ADARB1, ADAT3, ADCY3, ADCY9, ADGRE1, ADGRE2, ADIPOR2, ADNP2, ADORA2B, ADORA3, ADPRH, AEN, AFF4, AGER, AGRN, AHI1, AIM2, AK2, AK6, AKAP1, AKAP12, AKIRIN2, AKR1C3, AKT1, ALDH1A2, ALDH3A2, ALDH9A1, ALOXE3, AMDHD2, AMHR2, AMPD2, ANKH, ANKRD13A, ANKRD13D, ANKRD33, ANKRD34B, ANKRD37, ANKRD9, ANKZF1, ANOS1, ANXA2, ANXA5, ANXA9, AOC1, AP1AR, AP1M2, AP5Z1, APAF1, APEX1, APOL1, APOL3, APOLD1, AQP3, ARC, AREG, ARFGEF2, ARFGEF3, ARG1, ARHGAP12, ARHGAP19, ARHGAP27, ARHGAP31, ARHGAP35, ARHGAP9, ARHGDIA, ARHGEF17, ARHGEF18, ARHGEF37, ARHGEF5, ARID1A, ARL3, ARL4A, ARL4C, ARL5A, ARL5B, ARL6IP5, ARL8B, ARMC5, ARMCX1, ARMCX3, ARMCX6, ARRB1, ARSG, ARSK, ASAH1, ASB7, ATAT1, ATF3, ATF7IP2, ATG16L2, ATG2A, ATG2B, ATG9B, ATP13A3, ATP2C2, ATP6V0C, ATP6V1C1, ATP6V1D, ATP6V1F, ATP6V1G1, ATP6V1H, ATP8B2, ATP8B4, ATXN7L1, AVPI1, B3GNT7, BABAM2, BACH2, BAG3, BAIAP2L1, BASP1, BATF2, BBS10, BBS4, BCAS2, BCAT2, BCL2A1, BCL9, BCOR, BCORL1, BCS1L, BEAN1, BEX1, BEX2, BEX4, BHLHE40, BHLHE41, BICD1, BICD2, BICRA, BIN1, BIRC3, BKGD, BLM, BLMH, BLNK, BLOC1S3, BLVRB, BMF, BMP6, BNIP3, BOD1, BORCS8, BRAT1, BRD3, BRD3OS, BRI3, BTN2A2, BTN3A3, C10orf71, C11orf21, C11orf96, C12orf76, C15orf62, C17orf107, C17orf67, C18orf21, C19orf12, C1QBP, C21orf91, C2CD2L, C2CD5, C2orf15, C2orf68, C6orf136, CA2, CAB39L, CABIN1, CABLES1, CALHM6, CAMK2G, CARD11, CARD14, CARD16, CASP1, CASP2, CASP7, CASP8, CASP8AP2, CASS4, CAST, CATIP, CATSPERE, CBX7, CCDC154, CCDC170, CCDC43, CCDC47, CCDC50, CCDC93, CCDC9B, CCHCR1, CCL19, CCL20, CCL22, CCL4, CCL4L2, CCL7, CCM2L, CCNA2, CCND2, CCNF, CCR1, CCRL2, CD109, CD14, CD163, CD1D, CD200, CD22, CD244, CD247, CD27, CD274, CD300LF, CD302, CD4, CD63, CD68, CD69, CD81, CD83, CD84, CDC40, CDC42SE2, CDC50B, CDCA4, CDCP1, CDK1, CDK20, CDK4, CDK5R1, CDKL3, CDKN1B, CDYL, CEACAM21, CEBPA, CELSR3, CENPO, CEP128, CEP19, CEP295, CEP43, CEP44, CEP85, CERS2, CERS4, CETP, CFAP119, CFAP54, CFAP97, CFP, CHAMP1, CHD8, CHI3L2, CHKA, CHMP2B, CHRNE, CHST13, CHST2, CIART, CIITA, CKLF, CKLF-CMTM1, CKS2, CLCN4, CLCN6, CLCN7, CLDN12, CLEC4A, CLEC6A, CLIC4, CLIP4, CLMN, CLN8, CLPX, CMTM1, CNEP1R1, CNOT10, CNOT6L, CNST, COA1, COA6, COA7, COL13A1, COL15A1, COL1A1, COL9A3, COMMD1, COMMD5, COPS4, COQ8A, CORO2A, CORO6, CPEB3, CREB5, CREBRF, CREG1, CREM, CRLF2, CRLF3, CRTAM, CRY1, CRYBG1, CSF1, CSF1R, CSGALNACT1, CSGALNACT2, CSK, CSNK1G1, CSRNP1, CSRP1, CSTB, CSTF2T, CTDSP1, CTNNBL1, CTNS, CTSA, CTSD, CTSL, CTU1, CX3CR1, CXCL10, CXCL2, CXCL3, CXCL5, CXCL6, CXCR2, CXorf38, CYBB, CYBRD1, CYP19A1, CYP1A1, CYP1B1, CYP27A1, CYP7A1, CYRIA, CYSLTR1, CYTH1, D2HGDH, DAGLB, DAPP1, DBF4, DBI, DCAF8, DCLRE1C, DCP2, DDHD1, DDI2, DDIT3, DDIT4L, DDX10, DDX39A, DDX42, DDX43, DECR1, DEF6, DEK, DENND2C, DENND2D, DENND4C, DENND5B, DERL3, DGCR2, DGKE, DHCR7, DHRS13, DHTKD1, DHX58, DICER1, DIPK1A, DIS3L2, DLEC1, DLEU7, DLX2, DMAC1, DMBX1, DMGDH, DNAH17, DNAJB4, DNAJB9, DNAJC8, DNTTIP2, DOK1, DOK2, DOLK, DPEP2NB, DPF2, DPP7, DPYSL3, DRAM1, DRGX, DSC2, DSP, DTNBP1, DTX4, DUS3L, DUSP3, DUSP4, DUSP6, DVL1, DVL2, E2F2, E2F6, E2F7, EAF1, EBI3, EDC4, EDN1, EEF1A1, EFCAB7, EGR1, EGR2, EHBP1L1, EID3, EIF2AK3, EIF2B4, EIF3A, EIF4A1, EIF4E, EIF5A2, ELMO2, ELMO3, ELOVL7, EMP1, ENKD1, ENOPH1, ENOSF1, ENTPD7, EPAS1, EPHX3, EPS8, ERLIN1, ERO1A, ETF1, ETFB, ETS2, ETV5, ETV6, EXOC3L1, F11R, F2RL1, FAH, FAHD1, FAM110A, FAM114A1, FAM117A, FAM120A, FAM151B, FAM174A, FAM174C, FAM184B, FAM20A, FAM216A, FAM217B, FAM220A, FAM234B, FAM43A, FAM89B, FAM8A1, FAR1, FAS, FASTKD2, FBL, FBXL4, FBXO31, FBXO32, FBXO42, FCHO1, FCRL3, FCSK, FDX1, FES, FFAR2, FGD4, FGFR1, FGFRL1, FGL2, FHL3, FHOD1, FICD, FIGNL2, FKBP15, FKBP4, FKBP6, FLCN, FLI1, FLT1, FMNL3, FMO5, FNDC3A, FNDC4, FNIP2, FOSB, FOSL1, FOSL2, FOXK2, FPGT, FSCN1, FTCD, FTO, FUNDC1, FUT7, FYB1, G0S2, G6PC3, GADD45B, GALE, GALM, GALNT7, GAPT, GARRE1, GARS1, GAS2L3, GAS6, GATA2, GBA1, GBP3, GBP4, GBP5, GCA, GCLC, GDF15, GDPD3, GET4, GFOD1, GGA2, GGT5, GHRL, GIMAP2, GIMAP4, GIMAP8, GIPR, GIT1, GIT2, GJA3, GJB2, GJB6, GLA, GLI1, GLMP, GLRX, GLRX3, GLT8D1, GM2A, GMCL1, GMPR, GNMT, GNPDA1, GON7, GPALPP1, GPATCH4, GPD2, GPNMB, GPR137B, GPR150, GPR155, GPR157, GPR160, GPR162, GPR183, GPR3, GPR68, GPR84, GPRASP1, GPRASP2, GPRC5C, GRAMD1C, GRK2, GRK3, GRPEL2, GSAP, GSDMD, GSE1, GSN, GSTO1, GSTO2, GTF2H1, GTF2I, GTF2IRD1, GTPBP6, GZF1, GZMA, GZMB, H2BC7, H3C1, H3C6, H4C1, H4C3, HACD1, HAUS6, HBEGF, HCAR1, HCAR2, HCAR3, HCFC1, HCK, HDAC7, HDGF, HDGFL3, HEATR4, HEBP1, HENMT1, HES1, HES4, HEXA, HEXB, HEY1, HGF, HGSNAT, HHEX, HINT1, HINT3, HIVEP3, HLA-DPA1, HLA-DQA1, HLA-DQB1, HLX, HMBS, HMGN4, HMGXB3, HMOX1, HNRNPF, HOMER1, HOMER3, HPCAL4, HPS4, HPS5, HRH4, HSBP1L1, HSD11B2, HSD17B14, HSD17B7, HSD3B7, HSDL1, HSH2D, HSP90AA1, HSP90AB1, HSPA1B, HSPA9, HSPB1, HSPE1, HSPH1, HTRA2, HTRA3, HTRA4, HVCN1, HYAL1, HYAL2, HYDIN, HYPK, IARS1, IBA57, ID3, IDH1, IDO1, IFFO1, IFI30, IFIT1, IFIT2, IFIT5, IFT27, IFT54, IFT56, IGF2R, IKBKE, IKZF1, IL12B, IL13RA1, IL15RA, IL16, IL17RA, IL17RC, IL1R1, IL21R, IL2RB, IL3RA, IL6R, IL9R, ILF3, ILRUN, IMPDH1, INAFM2, INHBA, INKA2, INPP5A, INPP5D, INPPL1, INSYN2B, INTS6L, INTS8, IQCE, IRAG1, IRAG2, IRAK1, IRF8, IRS2, ISCA1, ISG15, ISL2, ITGA7, ITGB1, ITK, ITM2C, ITPA, ITPK1, ITPR1, JADE1, JADE2, JAKMIP2, JAML, JCHAIN, JDP2, JHY, JKAMP, JMJD6, JMY, JOSD1, JPT2, JUN, JUP, KBTBD6, KBTBD7, KCNAB2, KCNH4, KCNJ2, KCP, KCTD12, KCTD7, KHDRBS3, KIAA0040, KIAA0753, KIAA0930, KIAA2013, KIF27, KIF3B, KIR2DL4, KISS1R, KLC4, KLF10, KLF11, KLF4, KLHDC2, KLHDC7B, KLHL21, KLHL22, KLHL24, KLHL5, KLHL6, KLHL8, KLRF1, KLRG1, KPNB1, KRR1, KRT17, KRT23, KRT80, L3MBTL3, LACTB2, LAIR1, LAMP1, LASP1NB, LAT, LAT2, LCAT, LCK, LDAF1, LDHB, LDLRAD4, LEPROTL1, LFNG, LGALS3, LGALS8, LHFPL2, LHFPL5, LIF, LIG3, LILRA1, LILRB2, LIMD1, LIMD2, LMO2, LNX2, LOC102724428, LOC122539214, LOC124901872, LOC728392, LONP1, LONRF3, LPAR1, LPCAT1, LPCAT4, LPIN1, LRCH4, LRFN4, LRRC3, LRRC61, LRRC75A, LRRK2, LSR, LTA4H, LTB, LTBP2, LY9, LYRM2, LYRM7, LYSET, LYSMD1, LYSMD2, M6PR, MACROH2A1, MAD1L1, MAFA, MAFB, MAFF, MAFG, MAK, MAMLD1, MAP1LC3B, MAP3K3, MAP3K6, MAP4K2, MAP7D3, MAPK14, MAPK3, MAPK6, MARCKSL1, MATK, MBNL1, MCM2, MCMBP, MCOLN1, MCPH1, MCUB, MCUR1, ME2, MED16, MED28, MEFV, MEGF9, MEIOC, MELTF, METRNL, METTL4, MFAP3L, MFSD1, MFSD12, MGA, MGAT1, MGLL, MIA2, MIA3, MICA, MICB, MILR1, MIMS1, MINDY1, MISP3, MKNK1, MLKL, MMP19, MNDA, MNMIP1, MOAP1, MOB3C, MOV10, MPDU1, MPEG1, MPHOSPH6, MPPE1, MPZL1, MPZL2, MROH1, MRPL36, MRPL52, MRPL54, MRPS2, MRPS24, MRRF, MRTFA, MT1A, MT1E, MT1F, MT1G, MT1H, MT1M, MT1X, MT2A, MTCH2, MTERF2, MTFMT, MTHFD1L, MTHFD2L, MTHFR, MTRES1, MVB12B, MVD, MXD3, MYBL2, MYH11, MYLK4, MYO10, MYO1E, MYO7B, N4BP2, NAB2, NACC1, NACC2, NAF1, NAGLU, NAGPA, NANOS3, NARS1, NATD1, NAV3, NAXE, NCF1, NCK1, NCKAP5L, NCR3LG1, NCS1, NDC80, NDE1, NDST3, NDUFB6, NDUFB9, NEBL, NECTIN1, NEK1, NEMP1, NEU1, NEU4, NEURL2, NFAM1, NFATC3, NFE2, NFXL1, NHLRC1, NIBAN1, NINJ2, NIPAL4, NLRP1, NLRP3, NMB, NMI, NOL4L, NOMO3, NOS3, NOTCH2NLC, NPC1, NPIPB4, NPM1, NPR2, NPRL2, NPTX1, NQO1, NR1D1, NR1D2, NR1I3, NR4A1, NR4A2, NR4A3, NR6A1, NRARP, NRDE2, NRIP3, NRN1, NRROS, NSD2, NSD3, NSMAF, NSMCE2, NT5C, NT5C3A, NT5DC3, NT5DC4, NTSR1, NUAK2, NUDT14, NUFIP1, NUP188, NUS1, NXT1, NXT2, OAZ2, OCRL, ODC1, OMG, OPRL1, OR9A4, OSGIN1, OSM, OTX1, OVCH1, OXCT1, OXER1, OXSM, OXSR1, P2RX4, P2RY10, P2RY13, P2RY14, P2RY2, P2RY6, PABPC4, PACS1, PADI2, PAFAH2, PAK4, PALM2AKAP2, PALS1, PANK2, PAQR4, PAQR8, PARP10, PARP14, PARP16, PARP8, PBDC1, PCID2, PCMTD2, PDCL3, PDE12, PDE2A, PDE7B, PDLIM2, PDPR, PDXDC1, PECAM1, PELI1, PER1, PER3, PEX1, PEX6, PFDN5, PGPEP1, PHACTR1, PHF21A, PHGDH, PHKG2, PHLDA2, PHLDB1, PHOSPHO1, PI4K2A, PIAS3, PIGV, PIGX, PIK3C2B, PIK3CD, PIK3R6, PINX1, PIP4P1, PIP4P2, PIWIL4, PKN2, PLAU, PLBD2, PLCB1, PLCL1, PLCL2, PLCXD1, PLD6, PLEKHA2, PLEKHB2, PLEKHG2, PLEKHG3, PLEKHM1, PLEKHM3, PLEKHO1, PLIN2, PLIN3, PLK3, PLPP3, PLPP6, PML, PNP, PNPLA8, POC5, PODXL2, POFUT1, POLB, POLD3, POLG2, POLR1A, POLR1F, POLR2E, POU2F2, PPARA, PPARG, PPFIBP2, PPIF, PPIH, PPL, PPM1F, PPM1M, PPM1N, PPP1CC, PPP1R10, PPP1R12B, PPP1R15A, PPP1R16B, PPP1R27, PPP1R3B, PPP1R3E, PPP4R4, PRDM1, PRDM5, PRF1, PRICKLE3, PRKAB2, PRKACA, PRKAG2, PRKCQ, PRKD2, PRNP, PROK2, PRR11, PRR5L, PRRC1, PRRG4, PRUNE1, PRXL2B, PRXL2C, PSAT1, PSIP1, PSMG1, PSRC1, PTGER4, PTGES, PTGR3, PTP4A3, PTPN23, PTPN6, PTPRC, PTTG1IP, PURB, PUS10, PUS7, PYGO2, PYHIN1, QNG1, QPCTL, RAB11FIP4, RAB1A, RAB20, RAB24, RAB29, RAB36, RAB37, RAB3D, RAB3IL1, RABGEF1, RAD51B, RAD51D, RAD9A, RAI2, RALGAPA1, RAP1GAP2, RAPGEF3, RASD1, RASD2, RASGEF1B, RASGRP2, RASGRP3, RASGRP4, RASSF1, RAVER1, RB1CC1, RBKS, RBM19, RBM43, RCBTB1, RCN1, RCSD1, RD3L, RDH13, RDX, RENBP, REPIN1, RERE, RETREG1, RFC2, RFC4, RFFL, RGCC, RGS12, RGS14, RGS18, RGS2, RGS3, RHCG, RHEB, RHOBTB2, RIGI, RIMOC1, RIN3, RIOX1, RIPOR1, RIPOR2, RLF, RMDN2, RMI1, RNASE7, RNASEL, RND1, RNF103-CHMP3, RNF141, RNF144B, RNF166, RNF185, RNF216, RNF228, RNF25, RNF4, RNH1, RNLS, RNMT, ROR1, RORA, RPA4, RPF2, RPGRIP1, RPL36A, RPL39L, RPRD2, RPS16, RPS27, RPS28, RPS6KA1, RPS6KA2, RPTOR, RPUSD4, RRAD, RRAGB, RRAGC, RRAGD, RREB1, RRM2, RRM2B, RRP1, RRP15, RSAD2, RSBN1L, RSKR, RSL1D1, RTKN2, RTL10, RTN2, RTP4, RUNDC1, RUNX2, RUNX3, RUVBL1, RYBP, S100A3, S100Z, S1PR3, SACK1G, SAMD9, SAMD9L, SAMTOR, SANBR, SAP30L, SAXO6, SCCPDH, SCG2, SCN1B, SCRT2, SCYL3, SDC2, SDC4, SDCBP2, SDSL, SEC13, SEC62, SEL1L, SELENOH, SELENOO, SEM1, SEMA3B, SEMA3F, SEMA4A, SEMA4B, SEMA6A, SENP6, SEPHS2, SERINC2, SERINC5, SERPINB1, SERPINB2, SERPINB9, SERPINE1, SERPINH1, SERTAD1, SESN3, SETDB2, SF3A3, SFI1, SGK1, SGK3, SGSH, SH2B3, SH2D2A, SH2D3C, SH3BP1, SH3RF1, SHMT1, SHQ1, SIGLEC10, SIGLEC12, SIGLEC7, SIGLEC9, SIPA1, SIRPB2, SIRT1, SIRT5, SIX4, SKA1, SKIC3, SLAMF7, SLC10A1, SLC12A4, SLC16A14, SLC20A1, SLC24A3, SLC25A13, SLC25A20, SLC25A25, SLC25A26, SLC25A33, SLC25A34, SLC25A42, SLC25A44, SLC26A11, SLC27A2, SLC2A1, SLC2A6, SLC30A1, SLC31A2, SLC33A2, SLC35B4, SLC35E2B, SLC35F2, SLC38A1, SLC38A6, SLC38A7, SLC39A4, SLC3A2, SLC40A1, SLC44A2, SLC4A2, SLC4A7, SLC5A9, SLC66A1, SLC6A12, SLC6A8, SLC7A1, SLC7A11, SLC7A7, SLC9A5, SLCO4A1, SLFN12, SLIT3, SLX9, SMAD3, SMAP2, SMARCE1, SMCO4, SMIM13, SMIM26, SMPD1, SNAI3, SNAP23, SNAPC1, SNAPC2, SNRPD2, SNX12, SNX27, SNX8, SNX9, SOCS3, SORD, SORL1, SOWAHD, SPAG1, SPAG5, SPART, SPAST, SPATA12, SPATA25, SPDL1, SPECC1, SPHK1, SPIN4, SPINK1, SPINT1, SPINT2, SPIRE1, SPMIP1, SPNS1, SPNS2, SPOCK2, SPRED2, SPRING1, SPRYD3, SPSB1, SPSB2, SPTBN1, SPTBN4, SPTSSA, SRC, SRGAP2C, SRM, SRPK2, SRSF3, SSBP1, SSH2, SSH3, SSRP1, ST3GAL2, ST3GAL5, ST8SIA4, STAG3, STAM, STARD8, STAT5A, STEAP4, STIM2, STK17A, STK36, STK39, STMN1, STN1, STOX2, STRADA, STRN4, STX10, STX18, STX1A, STX1B, STX4, STX6, STXBP3, SUFU, SULT1C4, SWAP70, SYK, SYNE3, SYT11, TACC3, TACSTD2, TAF1C, TAF1D, TAF9, TAOK2, TAS1R3, TASL, TATDN3, TBC1D10C, TBC1D15, TBC1D2, TBC1D2B, TBC1D8, TBC1D9B, TBCC, TCEAL4, TCEAL8, TCEAL9, TCEANC2, TCTN1, TDRD9, TEF, TEKTIP1, TENT5B, TESMIN, TEX10, TFB1M, TFB2M, TFEB, TFPI, TGFA, TGFBR2, TGIF1, TGM1, TGM3, THAP2, THAP7, THBS3, THOC5, THOC6, THRA, THUMPD3, TIFA, TIGD3, TIMM44, TIPE1, TIPE2, TKTL1, TLCD2, TLNRD1, TLR1, TLR10, TLR4, TLR6, TLR8, TM6SF1, TM9SF4, TMCC1, TMCO6, TMEM101, TMEM119, TMEM121B, TMEM129, TMEM144, TMEM154, TMEM158, TMEM168, TMEM169, TMEM192, TMEM201, TMEM255A, TMEM255B, TMEM38B, TMEM63A, TMEM69, TMEM70, TMIGD3, TMLHE, TMOD2, TMPRSS4, TMX2, TNFAIP6, TNFAIP8, TNFRSF10B, TNFRSF10C, TNFRSF17, TNFRSF9, TNFSF10, TNFSF13B, TNFSF14, TNFSF15, TNIP1, TNRC18, TOGARAM2, TOPORS, TPD52, TPK1, TPR, TPRA1, TPT1, TRABD, TRADD, TRAF3IP2, TRAF5, TRAFD1, TRAK1, TRAPPC14, TRAPPC2L, TRERF1, TRIB1, TRIB3, TRIM25, TRIM33, TRIM36, TRIM6, TRIM8, TRIO, TRMT2A, TRMT5, TRMT61A, TRPM2, TRPM7, TRPS1, TSC22D3, TSGA10, TSHZ1, TSHZ3, TSPAN12, TSPAN16, TSPAN17, TSPAN3, TTC13, TTC14, TTC22, TTLL3, TTLL4, TTYH3, TUBB2A, TUBB6, TUBGCP3, TULP2, TULP4, TUSC2, TWF2, TXNRD2, TYK2, TYRO3, UAP1L1, UBA2, UBA3, UBA7, UBAP2, UBAP2L, UBASH3B, UBE2S, UBFD1, UBN2, UBR2, UBTD2, UGCG, UNC119, UNC119B, UPF2, UPRT, UQCC1, USB1, USF1, USP20, USP33, USP36, UTP25, VAC14, VAT1, VEGFA, VEGFB, VILL, VKORC1, VMP1, VNN2, VPS11, VPS18, VPS26A, VPS37B, VWA5A, WASHC2A, WASHC2C, WASHC5, WDR43, WDR77, WDR81, WDR82, WDSUB1, WEE1, WRAP73, WSB1, WSB2, WWC3, XKR8, XPC, XPO5, XTBD1, YARS1, YBX1, YPEL3, ZBTB10, ZBTB18, ZBTB2, ZBTB21, ZBTB40, ZBTB43, ZBTB7B, ZC3H12C, ZC3H8, ZC3HAV1, ZCCHC14, ZFHX3, ZFP36, ZFP36L1, ZFP36L2, ZFYVE16, ZFYVE26, ZKSCAN4, ZKSCAN8, ZNF100, ZNF106, ZNF107, ZNF138, ZNF141, ZNF165, ZNF174, ZNF180, ZNF200, ZNF222, ZNF224, ZNF254, ZNF257, ZNF275, ZNF292, ZNF319, ZNF331, ZNF396, ZNF398, ZNF407, ZNF419, ZNF429, ZNF43, ZNF433, ZNF439, ZNF486, ZNF490, ZNF493, ZNF518A, ZNF548, ZNF552, ZNF556, ZNF562, ZNF596, ZNF598, ZNF600, ZNF606, ZNF622, ZNF641, ZNF644, ZNF652, ZNF668, ZNF675, ZNF681, ZNF697, ZNF718, ZNF740, ZNF75D, ZNF768, ZNF77, ZNF773, ZNF780A, ZNF83, ZNF84, ZNF91, ZSCAN22, ZZZ3

Column: mmc2.xlsx-geneslist_MA-R_vs_UN-Gene_Name
Genes (1753): A2ML1, AARS2, ABCA7, ABCB1, ABCB8, ABCB9, ABCC4, ABCC6, ABCE1, ABHD11, ABHD6, ABHD8, ABI3, ABL2, ABRACL, ACBD5, ACO1, ACOT2, ACOX1, ACOX3, ACP6, ACSF3, ACSL4, ACSS3, ACVR1B, ADARB1, ADAT3, ADCY3, ADCY9, ADGRE1, ADGRE2, ADIPOR2, ADNP2, ADORA2B, ADORA3, ADPRH, AEN, AFF4, AGER, AGRN, AHI1, AIM2, AK2, AK6, AKAP1, AKAP12, AKIRIN2, AKR1C3, AKT1, ALDH1A2, ALDH3A2, ALDH9A1, ALOXE3, AMDHD2, AMHR2, AMPD2, ANKH, ANKRD13A, ANKRD13D, ANKRD33, ANKRD34B, ANKRD37, ANKRD9, ANKZF1, ANOS1, ANXA2, ANXA5, ANXA9, AOC1, AP1AR, AP1M2, AP5Z1, APAF1, APEX1, APOL1, APOL3, APOLD1, AQP3, ARC, AREG, ARFGEF2, ARFGEF3, ARG1, ARHGAP12, ARHGAP19, ARHGAP27, ARHGAP31, ARHGAP35, ARHGAP9, ARHGDIA, ARHGEF17, ARHGEF18, ARHGEF37, ARHGEF5, ARID1A, ARL3, ARL4A, ARL4C, ARL5A, ARL5B, ARL6IP5, ARL8B, ARMC5, ARMCX1, ARMCX3, ARMCX6, ARRB1, ARSG, ARSK, ASAH1, ASB7, ATAT1, ATF3, ATF7IP2, ATG16L2, ATG2A, ATG2B, ATG9B, ATP13A3, ATP2C2, ATP6V0C, ATP6V1C1, ATP6V1D, ATP6V1F, ATP6V1G1, ATP6V1H, ATP8B2, ATP8B4, ATXN7L1, AVPI1, B3GNT7, BABAM2, BACH2, BAG3, BAIAP2L1, BASP1, BATF2, BBS10, BBS4, BCAS2, BCAT2, BCL2A1, BCL9, BCOR, BCORL1, BCS1L, BEAN1, BEX1, BEX2, BEX4, BHLHE40, BHLHE41, BICD1, BICD2, BICRA, BIN1, BIRC3, BKGD, BLM, BLMH, BLNK, BLOC1S3, BLVRB, BMF, BMP6, BNIP3, BOD1, BORCS8, BRAT1, BRD3, BRD3OS, BRI3, BTN2A2, BTN3A3, C10orf71, C11orf21, C11orf96, C12orf76, C15orf62, C17orf107, C17orf67, C18orf21, C19orf12, C1QBP, C21orf91, C2CD2L, C2CD5, C2orf15, C2orf68, C6orf136, CA2, CAB39L, CABIN1, CABLES1, CALHM6, CAMK2G, CARD11, CARD14, CARD16, CASP1, CASP2, CASP7, CASP8, CASP8AP2, CASS4, CAST, CATIP, CATSPERE, CBX7, CCDC154, CCDC170, CCDC43, CCDC47, CCDC50, CCDC93, CCDC9B, CCHCR1, CCL19, CCL20, CCL22, CCL4, CCL4L2, CCL7, CCM2L, CCNA2, CCND2, CCNF, CCR1, CCRL2, CD109, CD14, CD163, CD1D, CD200, CD22, CD244, CD247, CD27, CD274, CD300LF, CD302, CD4, CD63, CD68, CD69, CD81, CD83, CD84, CDC40, CDC42SE2, CDC50B, CDCA4, CDCP1, CDK1, CDK20, CDK4, CDK5R1, CDKL3, CDKN1B, CDYL, CEACAM21, CEBPA, CELSR3, CENPO, CEP128, CEP19, CEP295, CEP43, CEP44, CEP85, CERS2, CERS4, CETP, CFAP119, CFAP54, CFAP97, CFP, CHAMP1, CHD8, CHI3L2, CHKA, CHMP2B, CHRNE, CHST13, CHST2, CIART, CIITA, CKLF, CKLF-CMTM1, CKS2, CLCN4, CLCN6, CLCN7, CLDN12, CLEC4A, CLEC6A, CLIC4, CLIP4, CLMN, CLN8, CLPX, CMTM1, CNEP1R1, CNOT10, CNOT6L, CNST, COA1, COA6, COA7, COL13A1, COL15A1, COL1A1, COL9A3, COMMD1, COMMD5, COPS4, COQ8A, CORO2A, CORO6, CPEB3, CREB5, CREBRF, CREG1, CREM, CRLF2, CRLF3, CRTAM, CRY1, CRYBG1, CSF1, CSF1R, CSGALNACT1, CSGALNACT2, CSK, CSNK1G1, CSRNP1, CSRP1, CSTB, CSTF2T, CTDSP1, CTNNBL1, CTNS, CTSA, CTSD, CTSL, CTU1, CX3CR1, CXCL10, CXCL2, CXCL3, CXCL5, CXCL6, CXCR2, CXorf38, CYBB, CYBRD1, CYP19A1, CYP1A1, CYP1B1, CYP27A1, CYP7A1, CYRIA, CYSLTR1, CYTH1, D2HGDH, DAGLB, DAPP1, DBF4, DBI, DCAF8, DCLRE1C, DCP2, DDHD1, DDI2, DDIT3, DDIT4L, DDX10, DDX39A, DDX42, DDX43, DECR1, DEF6, DEK, DENND2C, DENND2D, DENND4C, DENND5B, DERL3, DGCR2, DGKE, DHCR7, DHRS13, DHTKD1, DHX58, DICER1, DIPK1A, DIS3L2, DLEC1, DLEU7, DLX2, DMAC1, DMBX1, DMGDH, DNAH17, DNAJB4, DNAJB9, DNAJC8, DNTTIP2, DOK1, DOK2, DOLK, DPEP2NB, DPF2, DPP7, DPYSL3, DRAM1, DRGX, DSC2, DSP, DTNBP1, DTX4, DUS3L, DUSP3, DUSP4, DUSP6, DVL1, DVL2, E2F2, E2F6, E2F7, EAF1, EBI3, EDC4, EDN1, EEF1A1, EFCAB7, EGR1, EGR2, EHBP1L1, EID3, EIF2AK3, EIF2B4, EIF3A, EIF4A1, EIF4E, EIF5A2, ELMO2, ELMO3, ELOVL7, EMP1, ENKD1, ENOPH1, ENOSF1, ENTPD7, EPAS1, EPHX3, EPS8, ERLIN1, ERO1A, ETF1, ETFB, ETS2, ETV5, ETV6, EXOC3L1, F11R, F2RL1, FAH, FAHD1, FAM110A, FAM114A1, FAM117A, FAM120A, FAM151B, FAM174A, FAM174C, FAM184B, FAM20A, FAM216A, FAM217B, FAM220A, FAM234B, FAM43A, FAM89B, FAM8A1, FAR1, FAS, FASTKD2, FBL, FBXL4, FBXO31, FBXO32, FBXO42, FCHO1, FCRL3, FCSK, FDX1, FES, FFAR2, FGD4, FGFR1, FGFRL1, FGL2, FHL3, FHOD1, FICD, FIGNL2, FKBP15, FKBP4, FKBP6, FLCN, FLI1, FLT1, FMNL3, FMO5, FNDC3A, FNDC4, FNIP2, FOSB, FOSL1, FOSL2, FOXK2, FPGT, FSCN1, FTCD, FTO, FUNDC1, FUT7, FYB1, G0S2, G6PC3, GADD45B, GALE, GALM, GALNT7, GAPT, GARRE1, GARS1, GAS2L3, GAS6, GATA2, GBA1, GBP3, GBP4, GBP5, GCA, GCLC, GDF15, GDPD3, GET4, GFOD1, GGA2, GGT5, GHRL, GIMAP2, GIMAP4, GIMAP8, GIPR, GIT1, GIT2, GJA3, GJB2, GJB6, GLA, GLI1, GLMP, GLRX, GLRX3, GLT8D1, GM2A, GMCL1, GMPR, GNMT, GNPDA1, GON7, GPALPP1, GPATCH4, GPD2, GPNMB, GPR137B, GPR150, GPR155, GPR157, GPR160, GPR162, GPR183, GPR3, GPR68, GPR84, GPRASP1, GPRASP2, GPRC5C, GRAMD1C, GRK2, GRK3, GRPEL2, GSAP, GSDMD, GSE1, GSN, GSTO1, GSTO2, GTF2H1, GTF2I, GTF2IRD1, GTPBP6, GZF1, GZMA, GZMB, H2BC7, H3C1, H3C6, H4C1, H4C3, HACD1, HAUS6, HBEGF, HCAR1, HCAR2, HCAR3, HCFC1, HCK, HDAC7, HDGF, HDGFL3, HEATR4, HEBP1, HENMT1, HES1, HES4, HEXA, HEXB, HEY1, HGF, HGSNAT, HHEX, HINT1, HINT3, HIVEP3, HLA-DPA1, HLA-DQA1, HLA-DQB1, HLX, HMBS, HMGN4, HMGXB3, HMOX1, HNRNPF, HOMER1, HOMER3, HPCAL4, HPS4, HPS5, HRH4, HSBP1L1, HSD11B2, HSD17B14, HSD17B7, HSD3B7, HSDL1, HSH2D, HSP90AA1, HSP90AB1, HSPA1B, HSPA9, HSPB1, HSPE1, HSPH1, HTRA2, HTRA3, HTRA4, HVCN1, HYAL1, HYAL2, HYDIN, HYPK, IARS1, IBA57, ID3, IDH1, IDO1, IFFO1, IFI30, IFIT1, IFIT2, IFIT5, IFT27, IFT54, IFT56, IGF2R, IKBKE, IKZF1, IL12B, IL13RA1, IL15RA, IL16, IL17RA, IL17RC, IL1R1, IL21R, IL2RB, IL3RA, IL6R, IL9R, ILF3, ILRUN, IMPDH1, INAFM2, INHBA, INKA2, INPP5A, INPP5D, INPPL1, INSYN2B, INTS6L, INTS8, IQCE, IRAG1, IRAG2, IRAK1, IRF8, IRS2, ISCA1, ISG15, ISL2, ITGA7, ITGB1, ITK, ITM2C, ITPA, ITPK1, ITPR1, JADE1, JADE2, JAKMIP2, JAML, JCHAIN, JDP2, JHY, JKAMP, JMJD6, JMY, JOSD1, JPT2, JUN, JUP, KBTBD6, KBTBD7, KCNAB2, KCNH4, KCNJ2, KCP, KCTD12, KCTD7, KHDRBS3, KIAA0040, KIAA0753, KIAA0930, KIAA2013, KIF27, KIF3B, KIR2DL4, KISS1R, KLC4, KLF10, KLF11, KLF4, KLHDC2, KLHDC7B, KLHL21, KLHL22, KLHL24, KLHL5, KLHL6, KLHL8, KLRF1, KLRG1, KPNB1, KRR1, KRT17, KRT23, KRT80, L3MBTL3, LACTB2, LAIR1, LAMP1, LASP1NB, LAT, LAT2, LCAT, LCK, LDAF1, LDHB, LDLRAD4, LEPROTL1, LFNG, LGALS3, LGALS8, LHFPL2, LHFPL5, LIF, LIG3, LILRA1, LILRB2, LIMD1, LIMD2, LMO2, LNX2, LONP1, LONRF3, LPAR1, LPCAT1, LPCAT4, LPIN1, LRCH4, LRFN4, LRRC3, LRRC61, LRRC75A, LRRK2, LSR, LTA4H, LTB, LTBP2, LY9, LYRM2, LYRM7, LYSET, LYSMD1, LYSMD2, M6PR, MACROH2A1, MAD1L1, MAFA, MAFB, MAFF, MAFG, MAK, MAMLD1, MAP1LC3B, MAP3K3, MAP3K6, MAP4K2, MAP7D3, MAPK14, MAPK3, MAPK6, MARCKSL1, MATK, MBNL1, MCM2, MCMBP, MCOLN1, MCPH1, MCUB, MCUR1, ME2, MED16, MED28, MEFV, MEGF9, MEIOC, MELTF, METRNL, METTL4, MFAP3L, MFSD1, MFSD12, MGA, MGAT1, MGLL, MIA2, MIA3, MICA, MICB, MILR1, MIMS1, MINDY1, MISP3, MKNK1, MLKL, MMP19, MNDA, MNMIP1, MOAP1, MOB3C, MOV10, MPDU1, MPEG1, MPHOSPH6, MPPE1, MPZL1, MPZL2, MROH1, MRPL36, MRPL52, MRPL54, MRPS2, MRPS24, MRRF, MRTFA, MT1A, MT1E, MT1F, MT1G, MT1H, MT1M, MT1X, MT2A, MTCH2, MTERF2, MTFMT, MTHFD1L, MTHFD2L, MTHFR, MTRES1, MVB12B, MVD, MXD3, MYBL2, MYH11, MYLK4, MYO10, MYO1E, MYO7B, N4BP2, NAB2, NACC1, NACC2, NAF1, NAGLU, NAGPA, NANOS3, NARS1, NATD1, NAV3, NAXE, NCF1, NCK1, NCKAP5L, NCOR2, NCR3LG1, NCS1, NDC80, NDE1, NDST3, NDUFB6, NDUFB9, NEBL, NECTIN1, NEK1, NEMP1, NEU1, NEU4, NEURL2, NFAM1, NFATC3, NFE2, NFXL1, NHLRC1, NIBAN1, NINJ2, NIPAL4, NLRP1, NLRP3, NMB, NMI, NOL4L, NOMO3, NOS3, NOTCH2NLC, NPC1, NPIPB4, NPM1, NPR2, NPRL2, NPTX1, NQO1, NR1D1, NR1D2, NR1I3, NR4A1, NR4A2, NR4A3, NR6A1, NRARP, NRDE2, NRIP3, NRN1, NRROS, NSD2, NSD3, NSMAF, NSMCE2, NT5C, NT5C3A, NT5DC3, NT5DC4, NTSR1, NUAK2, NUDT14, NUFIP1, NUP188, NUS1, NXT1, NXT2, OAZ2, OCRL, ODC1, OMG, OPRL1, OR9A4, OSGIN1, OSM, OTX1, OVCH1, OXCT1, OXER1, OXSM, OXSR1, P2RX4, P2RY10, P2RY13, P2RY14, P2RY2, P2RY6, PABPC4, PACS1, PADI2, PAFAH2, PAK4, PALM2AKAP2, PALS1, PANK2, PAQR4, PAQR8, PARP10, PARP14, PARP16, PARP8, PBDC1, PCID2, PCMTD2, PDCL3, PDE12, PDE2A, PDE7B, PDLIM2, PDPR, PDXDC1, PECAM1, PELI1, PER1, PER3, PEX1, PEX6, PFDN5, PGPEP1, PHACTR1, PHF21A, PHGDH, PHKG2, PHLDA2, PHLDB1, PHOSPHO1, PI4K2A, PIAS3, PIGV, PIGX, PIK3C2B, PIK3CD, PIK3R6, PINX1, PIP4P1, PIP4P2, PIWIL4, PKN2, PLAU, PLBD2, PLCB1, PLCL1, PLCL2, PLCXD1, PLD6, PLEKHA2, PLEKHB2, PLEKHG2, PLEKHG3, PLEKHM1, PLEKHM3, PLEKHO1, PLIN2, PLIN3, PLK3, PLPP3, PLPP6, PML, PNP, PNPLA8, POC5, PODXL2, POFUT1, POLB, POLD3, POLG2, POLR1A, POLR1F, POLR2E, POU2F2, PPARA, PPARG, PPFIBP2, PPIF, PPIH, PPL, PPM1F, PPM1M, PPM1N, PPP1CC, PPP1R10, PPP1R12B, PPP1R15A, PPP1R16B, PPP1R27, PPP1R3B, PPP1R3E, PPP4R4, PRDM1, PRDM5, PRF1, PRICKLE3, PRKAB2, PRKACA, PRKAG2, PRKCQ, PRKD2, PRNP, PROK2, PRR11, PRR5L, PRRC1, PRRG4, PRUNE1, PRXL2B, PRXL2C, PSAT1, PSIP1, PSMG1, PSRC1, PTGER4, PTGES, PTGR3, PTP4A3, PTPN23, PTPN6, PTPRC, PTTG1IP, PURB, PUS10, PUS7, PYGO2, PYHIN1, QNG1, QPCTL, RAB11FIP4, RAB1A, RAB20, RAB24, RAB29, RAB36, RAB37, RAB3D, RAB3IL1, RABGEF1, RAD51B, RAD51D, RAD9A, RAI2, RALGAPA1, RAP1GAP2, RAPGEF3, RASD1, RASD2, RASGEF1B, RASGRP2, RASGRP3, RASGRP4, RASSF1, RAVER1, RB1CC1, RBKS, RBM19, RBM43, RCBTB1, RCN1, RCSD1, RD3L, RDH13, RDX, RENBP, REPIN1, RERE, RETREG1, RFC2, RFC4, RFFL, RGCC, RGS12, RGS14, RGS18, RGS2, RGS3, RHCG, RHEB, RHOBTB2, RIGI, RIMOC1, RIN3, RIOX1, RIPOR1, RIPOR2, RLF, RMDN2, RMI1, RNASE7, RNASEL, RND1, RNF103-CHMP3, RNF141, RNF144B, RNF166, RNF185, RNF216, RNF25, RNF4, RNH1, RNLS, RNMT, ROR1, RORA, RPA4, RPF2, RPGRIP1, RPL36A, RPL39L, RPRD2, RPS16, RPS27, RPS28, RPS6KA1, RPS6KA2, RPTOR, RPUSD4, RRAD, RRAGB, RRAGC, RRAGD, RREB1, RRM2, RRM2B, RRP1, RRP15, RSAD2, RSBN1L, RSKR, RSL1D1, RTKN2, RTL10, RTN2, RTP4, RUNDC1, RUNX2, RUNX3, RUVBL1, RYBP, S100A3, S100Z, S1PR3, SACK1G, SAMD9, SAMD9L, SAMTOR, SANBR, SAP30L, SAXO6, SCCPDH, SCG2, SCN1B, SCNM1, SCRT2, SCYL3, SDC2, SDC4, SDCBP2, SDSL, SEC13, SEC62, SEL1L, SELENOH, SELENOO, SEM1, SEMA3B, SEMA3F, SEMA4A, SEMA4B, SEMA6A, SENP6, SEPHS2, SERINC2, SERINC5, SERPINB1, SERPINB2, SERPINB9, SERPINE1, SERPINH1, SERTAD1, SESN3, SETDB2, SF3A3, SFI1, SGK1, SGK3, SGSH, SH2B3, SH2D2A, SH2D3C, SH3BP1, SH3RF1, SHMT1, SHQ1, SIGLEC10, SIGLEC12, SIGLEC7, SIGLEC9, SIPA1, SIRPB2, SIRT1, SIRT5, SIX4, SKA1, SKIC3, SLAMF7, SLC10A1, SLC12A4, SLC16A14, SLC20A1, SLC24A3, SLC25A13, SLC25A20, SLC25A25, SLC25A26, SLC25A33, SLC25A34, SLC25A42, SLC25A44, SLC26A11, SLC27A2, SLC2A1, SLC2A6, SLC30A1, SLC31A2, SLC33A2, SLC35B4, SLC35E2B, SLC35F2, SLC38A1, SLC38A6, SLC38A7, SLC39A4, SLC3A2, SLC40A1, SLC44A2, SLC4A2, SLC4A7, SLC5A9, SLC66A1, SLC6A12, SLC6A8, SLC7A1, SLC7A11, SLC7A7, SLC9A5, SLCO4A1, SLFN12, SLIT3, SLX9, SMAD3, SMAP2, SMARCE1, SMCO4, SMIM13, SMIM26, SMPD1, SNAI3, SNAP23, SNAPC1, SNAPC2, SNRPD2, SNX12, SNX27, SNX8, SNX9, SOCS3, SORD, SORL1, SOWAHD, SPAG1, SPAG5, SPART, SPAST, SPATA12, SPATA25, SPDL1, SPECC1, SPHK1, SPIN4, SPINK1, SPINT1, SPINT2, SPIRE1, SPMIP1, SPNS1, SPNS2, SPOCK2, SPRED2, SPRING1, SPRYD3, SPSB1, SPSB2, SPTBN1, SPTBN4, SPTSSA, SRC, SRGAP2C, SRM, SRPK2, SRSF3, SSBP1, SSH2, SSH3, SSRP1, ST3GAL2, ST3GAL5, ST8SIA4, STAG3, STAM, STARD8, STAT5A, STEAP4, STIM2, STK17A, STK36, STK39, STMN1, STN1, STOX2, STRADA, STRN4, STX10, STX18, STX1A, STX1B, STX4, STX6, STXBP3, SUFU, SULT1C4, SWAP70, SYK, SYNE3, SYT11, TACC3, TACSTD2, TAF1C, TAF1D, TAF9, TAOK2, TAS1R3, TASL, TATDN3, TBC1D10C, TBC1D15, TBC1D2, TBC1D2B, TBC1D7, TBC1D8, TBC1D9B, TBCC, TCEAL4, TCEAL8, TCEAL9, TCEANC2, TCTN1, TDRD9, TEF, TEKTIP1, TENT5B, TESMIN, TEX10, TFB1M, TFB2M, TFEB, TFPI, TGFA, TGFBR2, TGIF1, TGM1, TGM3, THAP2, THAP7, THBS3, THOC5, THOC6, THRA, THUMPD3, TIFA, TIGD3, TIMM44, TIPE1, TIPE2, TKTL1, TLCD2, TLNRD1, TLR1, TLR10, TLR4, TLR6, TLR8, TM6SF1, TM9SF4, TMCC1, TMCO6, TMEM101, TMEM119, TMEM121B, TMEM129, TMEM144, TMEM154, TMEM158, TMEM168, TMEM169, TMEM192, TMEM201, TMEM255A, TMEM255B, TMEM38B, TMEM63A, TMEM69, TMEM70, TMIGD3, TMLHE, TMOD2, TMPRSS4, TMX2, TNFAIP6, TNFAIP8, TNFRSF10B, TNFRSF10C, TNFRSF17, TNFRSF9, TNFSF10, TNFSF13B, TNFSF14, TNFSF15, TNIP1, TNRC18, TOGARAM2, TOPORS, TPD52, TPK1, TPR, TPRA1, TPT1, TRABD, TRADD, TRAF3IP2, TRAF5, TRAFD1, TRAK1, TRAPPC14, TRAPPC2L, TRERF1, TRIB1, TRIB3, TRIM25, TRIM33, TRIM36, TRIM6, TRIM8, TRIO, TRMT2A, TRMT5, TRMT61A, TRPM2, TRPM7, TRPS1, TSC22D3, TSGA10, TSHZ1, TSHZ3, TSPAN12, TSPAN16, TSPAN17, TSPAN3, TTC13, TTC14, TTC22, TTLL3, TTLL4, TTYH3, TUBB2A, TUBB6, TUBGCP3, TULP2, TULP4, TUSC2, TWF2, TXNRD2, TYK2, TYRO3, UAP1L1, UBA2, UBA3, UBA7, UBAP2, UBAP2L, UBASH3B, UBE2S, UBFD1, UBN2, UBR2, UBTD2, UGCG, UNC119, UNC119B, UPF2, UPRT, UQCC1, USB1, USF1, USP20, USP33, USP36, UTP25, VAC14, VAT1, VEGFA, VEGFB, VILL, VKORC1, VMP1, VNN2, VPS11, VPS18, VPS26A, VPS37B, VWA5A, WASHC2A, WASHC2C, WASHC5, WDR43, WDR77, WDR81, WDR82, WDSUB1, WEE1, WRAP73, WSB1, WSB2, WWC3, XKR8, XPC, XPO5, XTBD1, YARS1, YBX1, YPEL3, ZBTB10, ZBTB18, ZBTB2, ZBTB21, ZBTB40, ZBTB43, ZBTB7B, ZC3H12C, ZC3H8, ZC3HAV1, ZCCHC14, ZFHX3, ZFP36, ZFP36L1, ZFP36L2, ZFYVE16, ZFYVE26, ZKSCAN4, ZKSCAN8, ZNF100, ZNF106, ZNF107, ZNF138, ZNF141, ZNF165, ZNF174, ZNF180, ZNF200, ZNF222, ZNF224, ZNF254, ZNF257, ZNF275, ZNF292, ZNF319, ZNF331, ZNF396, ZNF398, ZNF407, ZNF419, ZNF429, ZNF43, ZNF433, ZNF439, ZNF486, ZNF490, ZNF493, ZNF518A, ZNF548, ZNF552, ZNF556, ZNF562, ZNF596, ZNF598, ZNF600, ZNF606, ZNF622, ZNF641, ZNF644, ZNF652, ZNF668, ZNF675, ZNF681, ZNF697, ZNF718, ZNF740, ZNF75D, ZNF768, ZNF77, ZNF773, ZNF780A, ZNF83, ZNF84, ZNF91, ZSCAN22, ZZZ3
